Source: Rummagene, which extracts columns of genes from supplementary tables. Genes are given as human symbols even where the study used another organism, and not in the table's order.

Genes (9): EGFR KRAS DDX11 PTP4A3 HMGA2 MTBP SKP2 PAX9 CDK4
Column: 1756-9966-32-17.nxml--Candidate_target_genes
Caption: EGFR in the NSCLC probably is mutated in less than 7% of these cases [**1**]  Common copy number genomic alterations in NSCLC found in two cohorts: TCGA and EGFR mutant, non-smoking AsiansLarge fragmentSKP2EGFRPTP4A3MYC, PVT1MTBPUNQ9391, RP1|1, SOX7CYCLIN D1, FGF3, FGF4, FGF19TBK1, RASSF3HMGA2CDK4KRASDDX11PAX9Her2TK1, BIRC5

Paper: PMC3648366
